Paper: PMC9576953
Source: Rummagene, which extracts columns of genes from supplementary tables. Genes are given as human symbols even where the study used another organism, and not in the table's order.

Column: DataSheet_1.xlsx-Supplementary_Data-Unnamed_0
Caption: for Systematic Reviews and Meta-Analyses guidelines (9). A detailed checklist is provided in the **Supplementary Materials**  Click here for additional data file
Genes (65): AASS, AEBP1, AKR1B10, AMDHD1, ANXA13, ANXA2, BICC1, CCL2, CD52, COL1A1, COL1A2, COL3A1, CXCL10, CXCR4, CYP1A2, DEFB1, DKK3, DNAJC12, DPT, EFEMP1, EPCAM, EPHA3, F2RL1, FABP4, FGL1, FITM1, GCAT, GEM, GNMT, GOLM1, GPAM, GSN, HAL, HKDC1, IGFBP2, ISLR, JUN, KLHL29, KRT19, LDLR, LGALS3, LPL, LUM, MGP, NNMT, OAT, PDE1A, PPM1K, SDS, SERPINE1, SLC25A25, SLC38A2, SMOC2, SPP1, TAGLN, THBS1, THBS2, THSD7A, THY1, TIMD4, TIMP1, TMEM45B, UBD, VCAN, VTCN1
